Paper: PMC11978801
Source: Rummagene, which extracts columns of genes from supplementary tables. Genes are given as human symbols even where the study used another organism, and not in the table's order.

Column: 41598_2025_87461_MOESM1_ESM.docx-3-Node
Genes (117): ABCB1, ACE, ACP1, ADA, ADRB2, ADRB3, AKT1, ALOX15, ALOX5, ANPEP, AR, ASAH1, BCHE, CA1, CA2, CA3, CASP1, CASP3, CASP7, CDA, CHRM3, CNR1, CNR2, CPA1, CTRB1, CTSK, CXCL8, CYP17A1, CYP19A1, CYP1A2, CYP26B1, CYP2C19, CYP2C9, CYP2D6, EBP, EGLN1, ELANE, ENPP2, ESR1, ESR2, ESRRB, F2, FABP5, FGF1, FGF2, FTO, GABBR1, GABBR2, GBA1, GC, GGH, GLI1, GPBAR1, GSTK1, HDAC1, HDAC4, HDAC5, HDAC6, HDAC9, HEXA, HEXB, HMGCR, HMOX1, HPSE, HSPA5, IDO1, IL2, IL6ST, KDM6B, LGALS3, LGALS8, LGALS9, LPAR1, LPAR3, LTB4R, MDM4, MIF, MMP16, MMP2, MMP8, MMP9, NOD1, PAM, PDE4D, PLA2G1B, PLA2G2A, PLA2G4A, PPARA, PPARG, PRKCA, PRKCH, PTGER2, PTGER4, PTGES, PTGS1, PTGS2, PTPRC, RARA, RARB, RASGRP1, RELA, RORA, RORC, S1PR1, S1PR2, S1PR3, SELP, SHBG, SHH, SLC7A5, SPHK1, STS, TLR4, TRPV1, TTR, VDR, VEGFA

Column: 41598_2025_87461_MOESM1_ESM.docx-4-Protein_Names
Genes (11): ACE, AKT1, CASP3, CXCL8, ESR1, MMP9, PPARA, PPARG, PTGS2, TLR4, VEGFA

Column: 41598_2025_87461_MOESM1_ESM.docx-5-Name_of_target_proteins
Genes (121): ABCB1, ACE, ACP1, ADA, ADRB2, ADRB3, AKT1, ALOX15, ALOX5, ANPEP, AR, ASAH1, BCHE, CA1, CA2, CA3, CASP1, CASP3, CASP7, CCKAR, CDA, CHRM3, CNR1, CNR2, CPA1, CTRB1, CTSK, CXCL8, CYP17A1, CYP19A1, CYP1A2, CYP26B1, CYP2C19, CYP2C9, CYP2D6, DHCR7, EBP, EGLN1, ELANE, ENPP2, ESR1, ESR2, ESRRB, F2, FABP5, FGF1, FGF2, FTO, FUCA1, GABBR1, GABBR2, GBA1, GC, GGH, GLI1, GPBAR1, GSTK1, HDAC1, HDAC4, HDAC5, HDAC6, HDAC9, HEXA, HEXB, HMGCR, HMOX1, HPSE, HSPA5, IDO1, IL2, IL6ST, KDM6B, LGALS3, LGALS8, LGALS9, LPAR1, LPAR3, LTB4R, MDM4, MIF, MMP16, MMP2, MMP8, MMP9, NOD1, PAM, PDE4D, PLA2G1B, PLA2G2A, PLA2G4A, PPARA, PPARG, PRKCA, PRKCH, PTGER2, PTGER4, PTGES, PTGS1, PTGS2, PTPRC, RARA, RARB, RASGRP1, RELA, RORA, RORC, S1PR1, S1PR2, S1PR3, SELP, SHBG, SHH, SLC7A5, SPHK1, SREBF2, STS, TLR4, TRPV1, TTR, VDR, VEGFA

Column: 41598_2025_87461_MOESM1_ESM.docx-9-Gene_Symbol
Genes (115): ADAMDEC1, ADAMTS1, ADH1B, ADM, AGTR1, ALOX5, ANGPTL7, APOD, APOLD1, ATF3, BCL6, BLNK, C7, CASP3, CCL18, CCN1, CD52, CDKN1A, CDO1, CEBPD, CKAP2, COL1A1, COL1A2, COL3A1, COL5A1, CRIP1, CXCL13, CXCL2, CXCL9, CYBB, CYP4B1, CYTIP, DDX3Y, DEPP1, EGFR, ESR1, FABP4, FCGR3A, FKBP11, FLRT2, FOS, FOSB, FOSL2, GABBR1, GADD45A, GADD45B, GDF15, GPRC5A, GPX3, H3-3A, HLA-DMA, HLA-DMB, HLA-DPA1, HLA-DPB1, HLA-DQA1, HLA-DQB1, HLA-DRA, HSPA1A, IGH, IGK, IGLL5, IL7R, JCHAIN, JUN, JUNB, KLF4, KLF9, LAMA2, LDLR, LMOD1, LRRC15, MAFF, MAOA, MARCKS, MMP1, MMP3, MMP9, MT1M, MXRA5, MYC, MZB1, NCF1, NCOR2, NFIL3, NOVA1, NR1D1, NR4A2, NREP, PDK4, PLPP3, PLXNC1, PPP1R15A, PTGS2, PTPRC, PTX3, RPS4Y1, SEL1L3, SLAMF8, SLC19A2, SOCS3, SORBS1, SOX9, SPRY2, TCF7L2, TFPI, TGFBR3, THY1, TIMP4, TLR4, TMEM100, UCP2, VEGFA, WASF3, ZBTB16, ZFAND5

Column: 41598_2025_87461_MOESM1_ESM.docx-14-GENE_NAME
Genes (10): ACE, AKT1, CASP3, ESR1, IL6, MMP9, PPARA, PPARG, TLR4, VEGFA
